Paper: PMC9917874
Gene lists read by software from the paper's tables and supplementary files (Rummagene). Names were converted to human gene symbols, whatever the organism studied; row order is not kept.

Column: ijms-24-02811.nxml--Gene_Name
Caption: vs. diabetic-nephropathic subjects (Table S5). For 40 proteins a p-value ≤ 0.05 was found (**Table 3**)  Proteins with a significantly different abundance in Diabetic and Nephropathic subjectsDiabeticGLIPR2RPS3ATRIM25SLC25A6TUBB4ANDUFB10NPC2SYNE1SEC31ATUBB4BSLC25A3DNAJC8COX4I1LGALS3NQO1SERPINB2XRCC6SDHBFHL2RBMXPSMA7XRCC5SLC25A5RNH1TUBA1CCAPNS1RRASCYB5ACTSDEEF1B2MAPK14PSMB2MTPNMYO1BAPPL2RPS3FKBP7QDPRHM13IMPA1
Genes (40): APPL2, CAPNS1, COX4I1, CTSD, CYB5A, DNAJC8, EEF1B2, FHL2, FKBP7, GLIPR2, HM13, IMPA1, LGALS3, MAPK14, MTPN, MYO1B, NDUFB10, NPC2, NQO1, PSMA7, PSMB2, QDPR, RBMX, RNH1, RPS3, RPS3A, RRAS, SDHB, SEC31A, SERPINB2, SLC25A3, SLC25A5, SLC25A6, SYNE1, TRIM25, TUBA1C, TUBB4A, TUBB4B, XRCC5, XRCC6
